Paper: PMC10013873 (part 4 of 7)
Gene lists read by software from the paper's tables and supplementary files (Rummagene). Names were converted to human gene symbols, whatever the organism studied; row order is not kept.

Column: pnas.2206758120.sd14.xlsx-Dataset_S14-Unnamed_421
Caption: Dataset S014 (XLSX)  Click here for additional data file
Genes (7): CNOT3, CC2D1A, ANKRD52, OBSCN, FAM193A, SLC4A4, ABHD13

Column: pnas.2206758120.sd14.xlsx-Dataset_S14-Unnamed_422
Caption: Dataset S014 (XLSX)  Click here for additional data file
Genes (6): ZNF827, TRIM11, BRD4, CDKL2, JAKMIP1, ABHD17C

Column: pnas.2206758120.sd14.xlsx-Dataset_S14-Unnamed_423
Caption: Dataset S014 (XLSX)  Click here for additional data file
Genes (7): KIAA0232, G3BP2, ABHD5, MYO9B, IPO4, TSSK6, TRIM17

Column: pnas.2206758120.sd14.xlsx-Dataset_S14-Unnamed_424
Caption: Dataset S014 (XLSX)  Click here for additional data file
Genes (7): UBE3C, GTPBP3, USO1, DVL3, WDR1, NUP133, ABL1

Column: pnas.2206758120.sd14.xlsx-Dataset_S14-Unnamed_425
Caption: Dataset S014 (XLSX)  Click here for additional data file
Genes (6): TRIM3, BOD1L1, PLVAP, AGT, ACADSB, KCNH3

Column: pnas.2206758120.sd14.xlsx-Dataset_S14-Unnamed_426
Caption: Dataset S014 (XLSX)  Click here for additional data file
Genes (7): SAP130, ACBD6, CCNG2, CAPN9, SEMA6D, BST2, CPEB2

Column: pnas.2206758120.sd14.xlsx-Dataset_S14-Unnamed_427
Caption: Dataset S014 (XLSX)  Click here for additional data file
Genes (7): ACD, TSNAX, IFI30, HDAC4, PPARGC1A, SIX3, ANXA3

Column: pnas.2206758120.sd14.xlsx-Dataset_S14-Unnamed_428
Caption: Dataset S014 (XLSX)  Click here for additional data file
Genes (6): PRKG2, DHX15, TNK2, DISC1, ADCY2, ACO2

Column: pnas.2206758120.sd14.xlsx-Dataset_S14-Unnamed_429
Caption: Dataset S014 (XLSX)  Click here for additional data file
Genes (7): ZNF536, ACOT7, SCD5, UBAP2L, SLIT2, PCNX2, SLC12A5

Column: pnas.2206758120.sd14.xlsx-Dataset_S14-Unnamed_430
Caption: Dataset S014 (XLSX)  Click here for additional data file
Genes (7): HEATR1, XPO7, ACSF3, SEC31A, FSCN1, RBPJ, FXYD5

Column: pnas.2206758120.sd14.xlsx-Dataset_S14-Unnamed_431
Caption: Dataset S014 (XLSX)  Click here for additional data file
Genes (7): SLC4A8, ZFHX4, MTR, LIMCH1, ACSL3, MAPK10, FFAR2

Column: pnas.2206758120.sd14.xlsx-Dataset_S14-Unnamed_432
Caption: Dataset S014 (XLSX)  Click here for additional data file
Genes (7): PDS5A, SLC4A4, ACTB, SNCA, PPP4R3A, ETV2, RYR2

Column: pnas.2206758120.sd14.xlsx-Dataset_S14-Unnamed_433
Caption: Dataset S014 (XLSX)  Click here for additional data file
Genes (7): RAPGEF1, PDS5B, ACTG1, ZNF790, ZP4, ATP8A1, GRID2

Column: pnas.2206758120.sd14.xlsx-Dataset_S14-Unnamed_434
Caption: Dataset S014 (XLSX)  Click here for additional data file
Genes (7): ACTR1B, PSPC1, FRYL, KDM4B, CHRM3, ZNF607, RAP1GDS1

Column: pnas.2206758120.sd14.xlsx-Dataset_S14-Unnamed_435
Caption: Dataset S014 (XLSX)  Click here for additional data file
Genes (7): CHML, SPRED3, SRGAP3, CLOCK, CTNNA2, ACTR2, EIF4E

Column: pnas.2206758120.sd14.xlsx-Dataset_S14-Unnamed_436
Caption: Dataset S014 (XLSX)  Click here for additional data file
Genes (7): AXL, WDR64, PPP3CA, PPAT, SATB2, R3HDM1, ACTR3

Column: pnas.2206758120.sd14.xlsx-Dataset_S14-Unnamed_437
Caption: Dataset S014 (XLSX)  Click here for additional data file
Genes (7): ZER1, ACVR2A, PLD5, DMAC2, KIT, HADH, SECISBP2L

Column: pnas.2206758120.sd14.xlsx-Dataset_S14-Unnamed_438
Caption: Dataset S014 (XLSX)  Click here for additional data file
Genes (7): CEP170, PITPNM2, ACYP2, ANK2, ACLY, LYPD4, PDGFRA

Column: pnas.2206758120.sd14.xlsx-Dataset_S14-Unnamed_439
Caption: Dataset S014 (XLSX)  Click here for additional data file
Genes (7): ADAM10, CAMK2D, YTHDC1, ERF, ADNP, MKLN1, ADSS2

Column: pnas.2206758120.sd14.xlsx-Dataset_S14-Unnamed_440
Caption: Dataset S014 (XLSX)  Click here for additional data file
Genes (7): ADGRL3, ADAMTS10, DESI2, ARHGAP39, CIC, INSR, ANXA5

Column: pnas.2206758120.sd14.xlsx-Dataset_S14-Unnamed_441
Caption: Dataset S014 (XLSX)  Click here for additional data file
Genes (7): HNRNPU, ZNF226, FGF2, ADAR, IPO5, SLC4A4, CBX6

Column: pnas.2206758120.sd14.xlsx-Dataset_S14-Unnamed_442
Caption: Dataset S014 (XLSX)  Click here for additional data file
Genes (7): ADAT2, ANKRD17, DGKZ, CNST, AMPD2, SLC25A31, MARK4

Column: pnas.2206758120.sd14.xlsx-Dataset_S14-Unnamed_443
Caption: Dataset S014 (XLSX)  Click here for additional data file
Genes (7): COPS4, FUT4, FAM120A, HSPA4L, ADAT3, NLRP3, DMWD

Column: pnas.2206758120.sd14.xlsx-Dataset_S14-Unnamed_444
Caption: Dataset S014 (XLSX)  Click here for additional data file
Genes (7): MAP4K4, ZC3H4, ADCY1, OR2B11, DCLK2, ADCY5, LIN54

Column: pnas.2206758120.sd14.xlsx-Dataset_S14-Unnamed_445
Caption: Dataset S014 (XLSX)  Click here for additional data file
Genes (7): RPS3A, WWC1, ABCE1, ADD1, OR11L1, WDFY3, NOP53

Column: pnas.2206758120.sd14.xlsx-Dataset_S14-Unnamed_446
Caption: Dataset S014 (XLSX)  Click here for additional data file
Genes (7): ADGRA3, OR2AK2, TRIM2, PKD2, GRWD1, KIF5A, HDAC5

Column: pnas.2206758120.sd14.xlsx-Dataset_S14-Unnamed_447
Caption: Dataset S014 (XLSX)  Click here for additional data file
Genes (7): ADGRB3, ZC3H4, FGB, LMTK3, BMPR1B, MICAL2, OR2M5

Column: pnas.2206758120.sd14.xlsx-Dataset_S14-Unnamed_448
Caption: Dataset S014 (XLSX)  Click here for additional data file
Genes (7): ADNP, OR14C36, FGG, XPO6, ZNF777, GRID2, SHANK1

Column: pnas.2206758120.sd14.xlsx-Dataset_S14-Unnamed_449
Caption: Dataset S014 (XLSX)  Click here for additional data file
Genes (7): ARHGAP33, OR2T1, ETFB, GRIA2, SMARCAD1, GFPT1, ADO

Column: pnas.2206758120.sd14.xlsx-Dataset_S14-Unnamed_450
Caption: Dataset S014 (XLSX)  Click here for additional data file
Genes (7): ETFDH, HLA-C, ADPGK, OR2T3, ZNF614, PPP3CA, BAG6

Column: pnas.2206758120.sd14.xlsx-Dataset_S14-Unnamed_451
Caption: Dataset S014 (XLSX)  Click here for additional data file
Genes (7): PPID, OR2T10, TUBA1B, AFF4, NLRP12, NFKB1, DAB2IP

Column: pnas.2206758120.sd14.xlsx-Dataset_S14-Unnamed_452
Caption: Dataset S014 (XLSX)  Click here for additional data file
Genes (7): RAPGEF2, CNOT3, SH3BP5L, CXXC1, AGFG1, RC3H1, SEC24B

Column: pnas.2206758120.sd14.xlsx-Dataset_S14-Unnamed_453
Caption: Dataset S014 (XLSX)  Click here for additional data file
Genes (7): RBM14-RBM4, PGBD2, ANK2, BRSK1, AGK, NCKAP1, GPM6A

Column: pnas.2206758120.sd14.xlsx-Dataset_S14-Unnamed_454
Caption: Dataset S014 (XLSX)  Click here for additional data file
Genes (7): AGO2, TUBB8, CCNA2, USP29, SLC12A5, ENPP6, CSK

Column: pnas.2206758120.sd14.xlsx-Dataset_S14-Unnamed_455
Caption: Dataset S014 (XLSX)  Click here for additional data file
Genes (7): GNA11, FAT4, SREBF2, ZMYND11, SLC25A4, ZBTB45, AGO3

Column: pnas.2206758120.sd14.xlsx-Dataset_S14-Unnamed_456
Caption: Dataset S014 (XLSX)  Click here for additional data file
Genes (7): DIP2C, SORBS2, MAN2A2, MYT1L, NLGN3, NAA15, AGPAT3

Column: pnas.2206758120.sd14.xlsx-Dataset_S14-Unnamed_457
Caption: Dataset S014 (XLSX)  Click here for additional data file
Genes (7): OTUD4, LARP4B, MIB1, AGRN, CMPK2, SLC12A6, CCDC127

Column: pnas.2206758120.sd14.xlsx-Dataset_S14-Unnamed_458
Caption: Dataset S014 (XLSX)  Click here for additional data file
Genes (7): WDR6, EXOC3, AGTPBP1, GTPBP4, INPP4B, EBF3, RAD51AP2

Column: pnas.2206758120.sd14.xlsx-Dataset_S14-Unnamed_459
Caption: Dataset S014 (XLSX)  Click here for additional data file
Genes (7): STXBP5, AHCYL2, KCNS3, RTF1, TPPP, WDR37, SMARCA5

Column: pnas.2206758120.sd14.xlsx-Dataset_S14-Unnamed_460
Caption: Dataset S014 (XLSX)  Click here for additional data file
Genes (7): AIMP1, EFR3B, NDUFS6, PFKP, MAP4, ABCE1, NAV1

Column: pnas.2206758120.sd14.xlsx-Dataset_S14-Unnamed_461
Caption: Dataset S014 (XLSX)  Click here for additional data file
Genes (7): FBXW7, PITRM1, ACTL6B, CCT5, AK3, PDZD8, DNMT3A

Column: pnas.2206758120.sd14.xlsx-Dataset_S14-Unnamed_462
Caption: Dataset S014 (XLSX)  Click here for additional data file
Genes (6): JAK1, HTRA2, AK8, ZNF827, CTNND2, MEMO1

Column: pnas.2206758120.sd14.xlsx-Dataset_S14-Unnamed_463
Caption: Dataset S014 (XLSX)  Click here for additional data file
Genes (7): NRIP1, AKAP7, SPAST, AKR1C2, TRIO, PRKCB, PLRG1

Column: pnas.2206758120.sd14.xlsx-Dataset_S14-Unnamed_464
Caption: Dataset S014 (XLSX)  Click here for additional data file
Genes (7): BIRC6, BASP1, TMEM131L, FBXL16, AKAP8, TASOR2, AFF4

Column: pnas.2206758120.sd14.xlsx-Dataset_S14-Unnamed_465
Caption: Dataset S014 (XLSX)  Click here for additional data file
Genes (7): RAPGEF2, SLX1A, MYT1L, AKIRIN1, FBH1, CDH10, CRIM1

Column: pnas.2206758120.sd14.xlsx-Dataset_S14-Unnamed_466
Caption: Dataset S014 (XLSX)  Click here for additional data file
Genes (7): IL15RA, SLC1A3, GRIA2, HEATR5B, SLX1B, ATP13A2, AKIRIN2

Column: pnas.2206758120.sd14.xlsx-Dataset_S14-Unnamed_467
Caption: Dataset S014 (XLSX)  Click here for additional data file
Genes (7): SRCIN1, FNIP2, PFKFB3, SMARCA5, EIF2AK2, OXCT1, AKR1B1

Column: pnas.2206758120.sd14.xlsx-Dataset_S14-Unnamed_468
Caption: Dataset S014 (XLSX)  Click here for additional data file
Genes (7): FEM1A, DHX57, AGTPBP1, PRKCQ, CPE, NNT, AKT2

Column: pnas.2206758120.sd14.xlsx-Dataset_S14-Unnamed_469
Caption: Dataset S014 (XLSX)  Click here for additional data file
Genes (7): PRAMEF22, KLHL2, SFMBT2, ALDH2, RAB3C, PUM1, SIX2

Column: pnas.2206758120.sd14.xlsx-Dataset_S14-Unnamed_470
Caption: Dataset S014 (XLSX)  Click here for additional data file
Genes (7): ALKBH5, PDE4D, MSH2, CLCN3, CELF2, ATN1, ROCK2

Column: pnas.2206758120.sd14.xlsx-Dataset_S14-Unnamed_471
Caption: Dataset S014 (XLSX)  Click here for additional data file
Genes (7): FBXO11, WNK1, RC3H2, TENM3, ECHDC3, KIF2A, ALMS1

Column: pnas.2206758120.sd14.xlsx-Dataset_S14-Unnamed_472
Caption: Dataset S014 (XLSX)  Click here for additional data file
Genes (7): ALS2, TENT4A, KCNQ4, ERBIN, UPF2, NRXN1, ARHGAP20

Column: pnas.2206758120.sd14.xlsx-Dataset_S14-Unnamed_473
Caption: Dataset S014 (XLSX)  Click here for additional data file
Genes (7): AMBRA1, ZNF236, CAMK1D, ICE1, KGD4, SPTBN1, PKP4

Column: pnas.2206758120.sd14.xlsx-Dataset_S14-Unnamed_474
Caption: Dataset S014 (XLSX)  Click here for additional data file
Genes (7): ZIC2, AMFR, RTN4, MCCC2, BCL11A, ADCY2, UCMA

Column: pnas.2206758120.sd14.xlsx-Dataset_S14-Unnamed_475
Caption: Dataset S014 (XLSX)  Click here for additional data file
Genes (7): SPRED2, PRPF18, DHX30, SLC6A3, FZD1, AMOTL2, MAP1B

Column: pnas.2206758120.sd14.xlsx-Dataset_S14-Unnamed_476
Caption: Dataset S014 (XLSX)  Click here for additional data file
Genes (7): DYSF, TRIO, ANAPC5, TNPO1, ZNF605, PPFIA3, NMT2

Column: pnas.2206758120.sd14.xlsx-Dataset_S14-Unnamed_477
Caption: Dataset S014 (XLSX)  Click here for additional data file
Genes (7): ALMS1, MTMR4, ANAPC7, F2RL1, ITGA8, IGF2BP1, CTNND2

Column: pnas.2206758120.sd14.xlsx-Dataset_S14-Unnamed_478
Caption: Dataset S014 (XLSX)  Click here for additional data file
Genes (7): CUBN, SLC4A5, KCNH7, PPP4C, ANGEL2, CCT5, AP3B1

Column: pnas.2206758120.sd14.xlsx-Dataset_S14-Unnamed_479
Caption: Dataset S014 (XLSX)  Click here for additional data file
Genes (6): TRDMT1, HIPK2, ANKH, HOMER1, INA, KDM3A

Column: pnas.2206758120.sd14.xlsx-Dataset_S14-Unnamed_480
Caption: Dataset S014 (XLSX)  Click here for additional data file
Genes (7): ITPRIPL1, TRPC7, HACD1, SORBS2, ANKLE2, RASGRF2, MTMR12

Column: pnas.2206758120.sd14.xlsx-Dataset_S14-Unnamed_481
Caption: Dataset S014 (XLSX)  Click here for additional data file
Genes (7): PDZD2, ABCC5, ANKRD10, VCAN, STAM, ATP2B4, FER1L5

Column: pnas.2206758120.sd14.xlsx-Dataset_S14-Unnamed_482
Caption: Dataset S014 (XLSX)  Click here for additional data file
Genes (7): SLC39A12, CDH9, HIPK1, HAPLN1, ANKRD11, PRRC2A, TMEM131

Column: pnas.2206758120.sd14.xlsx-Dataset_S14-Unnamed_483
Caption: Dataset S014 (XLSX)  Click here for additional data file
Genes (7): EHMT2, ANKRD16, SKIC3, ZFR, CACNB2, SPDYE2, RANBP2

Column: pnas.2206758120.sd14.xlsx-Dataset_S14-Unnamed_484
Caption: Dataset S014 (XLSX)  Click here for additional data file
Genes (7): DROSHA, NSUN6, ANKRD39, IRX5, CYP27C1, GRM5, SLC25A46

Column: pnas.2206758120.sd14.xlsx-Dataset_S14-Unnamed_485
Caption: Dataset S014 (XLSX)  Click here for additional data file
Genes (6): SKP2, ANKRD40, APC, WDR33, SMARCC2, PLXNA4

Column: pnas.2206758120.sd14.xlsx-Dataset_S14-Unnamed_486
Caption: Dataset S014 (XLSX)  Click here for additional data file
Genes (7): ANKRD44, FAM168B, NUP155, ZEB2, REEP5, SKIDA1, KCNJ9

Column: pnas.2206758120.sd14.xlsx-Dataset_S14-Unnamed_487
Caption: Dataset S014 (XLSX)  Click here for additional data file
Genes (7): GPR39, BCR, AP3D1, ARMC3, AP3S1, RICTOR, ANKRD50

Column: pnas.2206758120.sd14.xlsx-Dataset_S14-Unnamed_488
Caption: Dataset S014 (XLSX)  Click here for additional data file
Genes (7): HSD17B4, CCNT2, FMN2, ANKRD52, KIAA1217, GPR158, NIPBL

Column: pnas.2206758120.sd14.xlsx-Dataset_S14-Unnamed_489
Caption: Dataset S014 (XLSX)  Click here for additional data file
Genes (7): NNT, SNX2, ARHGAP21, HIPK3, ARC, ANO8, KYNU

Column: pnas.2206758120.sd14.xlsx-Dataset_S14-Unnamed_490
Caption: Dataset S014 (XLSX)  Click here for additional data file
Genes (7): PLCB1, ALDH7A1, PLXNB1, MBD5, MASTL, ANP32A, ZBTB35

Column: pnas.2206758120.sd14.xlsx-Dataset_S14-Unnamed_491
Caption: Dataset S014 (XLSX)  Click here for additional data file
Genes (7): WAC, NEB, ANP32B, LMNB1, GPR4, PAIP1, UNC13C

Column: pnas.2206758120.sd14.xlsx-Dataset_S14-Unnamed_492
Caption: Dataset S014 (XLSX)  Click here for additional data file
Genes (7): AP1G1, SLC12A2, NOMO1, MIER3, PRPF40A, SF3A1, SVIL

Column: pnas.2206758120.sd14.xlsx-Dataset_S14-Unnamed_493
Caption: Dataset S014 (XLSX)  Click here for additional data file
Genes (7): CTNND2, FIZ1, JCAD, AP1S1, KCNJ3, PLK2, ACSL6

Column: pnas.2206758120.sd14.xlsx-Dataset_S14-Unnamed_494
Caption: Dataset S014 (XLSX)  Click here for additional data file
Genes (7): ZNF438, AP2A2, NOS1, IL6ST, BAZ2B, KIF3A, CAND1

Column: pnas.2206758120.sd14.xlsx-Dataset_S14-Unnamed_495
Caption: Dataset S014 (XLSX)  Click here for additional data file
Genes (6): ZEB1, DDX4, AP4E1, TAOK2, SF1, PLA2R1

Column: pnas.2206758120.sd14.xlsx-Dataset_S14-Unnamed_496
Caption: Dataset S014 (XLSX)  Click here for additional data file
Genes (7): TBR1, HSPA4, ESPL1, MAP3K1, AP4M1, KCNT1, EPC1

Column: pnas.2206758120.sd14.xlsx-Dataset_S14-Unnamed_497
Caption: Dataset S014 (XLSX)  Click here for additional data file
Genes (7): KIF2A, AP5B1, DPP4, SLC7A5, VDAC1, KCNMA1, ITGB1

Column: pnas.2206758120.sd14.xlsx-Dataset_S14-Unnamed_498
Caption: Dataset S014 (XLSX)  Click here for additional data file
Genes (7): SATB1, PCDH9, IPO11, NRP1, PPP2CA, AP5M1, SCN2A

Column: pnas.2206758120.sd14.xlsx-Dataset_S14-Unnamed_499
Caption: Dataset S014 (XLSX)  Click here for additional data file
Genes (7): SCN1A, AP5S1, HSPA9, SRSF2, SGTB, PCDH1, ZNF33A

Column: pnas.2206758120.sd14.xlsx-Dataset_S14-Unnamed_500
Caption: Dataset S014 (XLSX)  Click here for additional data file
Genes (7): EDC4, RIPOR1, CTNNA1, SCN7A, PIK3R1, APBA1, ZNF33B

Column: pnas.2206758120.sd14.xlsx-Dataset_S14-Unnamed_501
Caption: Dataset S014 (XLSX)  Click here for additional data file
Genes (7): APH1A, PURA, LRP2, CAMTA2, ADAMTS6, ACTC1, HNRNPF

Column: pnas.2206758120.sd14.xlsx-Dataset_S14-Unnamed_502
Caption: Dataset S014 (XLSX)  Click here for additional data file
Genes (7): NDUFA2, KCNN3, UBR3, API5, ERBIN, ATP2B2, GPRIN2

Column: pnas.2206758120.sd14.xlsx-Dataset_S14-Unnamed_503
Caption: Dataset S014 (XLSX)  Click here for additional data file
Genes (7): HARS2, IRS4, TLK1, RBP3, APIP, MAP1B, PITPNM1

Column: pnas.2206758120.sd14.xlsx-Dataset_S14-Unnamed_504
Caption: Dataset S014 (XLSX)  Click here for additional data file
Genes (7): APLP1, MAPK8, RAPGEF4, MEN1, TTBK2, PCDHB6, TNPO1

Column: pnas.2206758120.sd14.xlsx-Dataset_S14-Unnamed_505
Caption: Dataset S014 (XLSX)  Click here for additional data file
Genes (7): WDFY4, PCDH1, DDX39B, HOXD1, FCHO2, APOLD1, NEDD4

Column: pnas.2206758120.sd14.xlsx-Dataset_S14-Unnamed_506
Caption: Dataset S014 (XLSX)  Click here for additional data file
Genes (7): PDE11A, ARHGAP26, SASH1, COA8, LRRC18, HMGCR, PDE2A

Column: pnas.2206758120.sd14.xlsx-Dataset_S14-Unnamed_507
Caption: Dataset S014 (XLSX)  Click here for additional data file
Genes (7): TBC1D9B, HTT, FAM169A, C10orf71, TTN, KCTD16, APP

Column: pnas.2206758120.sd14.xlsx-Dataset_S14-Unnamed_508
Caption: Dataset S014 (XLSX)  Click here for additional data file
Genes (7): DPYSL3, DNAJC10, AP3B1, APPL1, ERCC6, AFF3, ACTN4

Column: pnas.2206758120.sd14.xlsx-Dataset_S14-Unnamed_509
Caption: Dataset S014 (XLSX)  Click here for additional data file
Genes (7): CYFIP2, C10orf53, HOMER1, PURA, NCKAP1, JAKMIP2, ARF6

Column: pnas.2206758120.sd14.xlsx-Dataset_S14-Unnamed_510
Caption: Dataset S014 (XLSX)  Click here for additional data file
Genes (7): TYW5, SPINK5, DISP3, PARG, PCDH7, JMY, ARFGAP2

Column: pnas.2206758120.sd14.xlsx-Dataset_S14-Unnamed_511
Caption: Dataset S014 (XLSX)  Click here for additional data file
Genes (6): FOXD4L1, TRAPPC10, RASGRF2, ABLIM3, CATSPERT, ARFGEF1

Column: pnas.2206758120.sd14.xlsx-Dataset_S14-Unnamed_512
Caption: Dataset S014 (XLSX)  Click here for additional data file
Genes (7): ARHGAP11B, PARD3B, PLCL2, ASAH2, AUTS2, CAMK2A, VCAN

Column: pnas.2206758120.sd14.xlsx-Dataset_S14-Unnamed_513
Caption: Dataset S014 (XLSX)  Click here for additional data file
Genes (7): RASA1, CSTF2T, UNC80, RPS14, ARHGAP17, EZH1, SLC4A3

Column: pnas.2206758120.sd14.xlsx-Dataset_S14-Unnamed_514
Caption: Dataset S014 (XLSX)  Click here for additional data file
Genes (7): ARHGAP21, COBL, CAMSAP3, SYNPO, PLCD4, DKK1, ELL2

Column: pnas.2206758120.sd14.xlsx-Dataset_S14-Unnamed_515
Caption: Dataset S014 (XLSX)  Click here for additional data file
Genes (7): LNPEP, PCDH15, TBC1D9, ARHGAP33, DCTN4, STAT1, ABCB6

Column: pnas.2206758120.sd14.xlsx-Dataset_S14-Unnamed_516
Caption: Dataset S014 (XLSX)  Click here for additional data file
Genes (7): ANXA6, ARHGEF11, RESP18, KCNH3, CHD1, HDLBP, IPMK

Column: pnas.2206758120.sd14.xlsx-Dataset_S14-Unnamed_517
Caption: Dataset S014 (XLSX)  Click here for additional data file
Genes (6): APC, PHOX2B, ARHGEF12, GRIA1, ATF7IP, BICC1

Column: pnas.2206758120.sd14.xlsx-Dataset_S14-Unnamed_518
Caption: Dataset S014 (XLSX)  Click here for additional data file
Genes (7): IPO7, SGCD, SLC16A9, CUL3, ARHGEF40, BCR, YTHDC2

Column: pnas.2206758120.sd14.xlsx-Dataset_S14-Unnamed_519
Caption: Dataset S014 (XLSX)  Click here for additional data file
Genes (7): TRIP12, SLC17A7, SEMA6A, CCDC6, ARID1A, CYFIP2, RASGRF1

Column: pnas.2206758120.sd14.xlsx-Dataset_S14-Unnamed_520
Caption: Dataset S014 (XLSX)  Click here for additional data file
Genes (7): ARID1B, MAP4K4, KCNV1, GIGYF2, ANK3, GABRA1, DMXL1

Column: pnas.2206758120.sd14.xlsx-Dataset_S14-Unnamed_521
Caption: Dataset S014 (XLSX)  Click here for additional data file
Genes (7): NUDCD2, SYMPK, ARID2, DGKD, DNM2, ZNF608, ARID5B

Column: pnas.2206758120.sd14.xlsx-Dataset_S14-Unnamed_522
Caption: Dataset S014 (XLSX)  Click here for additional data file
Genes (7): RARS1, ARID3A, DCTN1, SNX2, UGT1A5, RXRB, ADO

Column: pnas.2206758120.sd14.xlsx-Dataset_S14-Unnamed_523
Caption: Dataset S014 (XLSX)  Click here for additional data file
Genes (7): UGT1A4, JMJD1C, CSNK1G3, DOCK2, SCAP, BLTP2, ARID4A

Column: pnas.2206758120.sd14.xlsx-Dataset_S14-Unnamed_524
Caption: Dataset S014 (XLSX)  Click here for additional data file
Genes (7): CTNNA3, MEGF10, ARID5B, THRA, UGT1A3, DENND5A, NPM1

Column: pnas.2206758120.sd14.xlsx-Dataset_S14-Unnamed_525
Caption: Dataset S014 (XLSX)  Click here for additional data file
Genes (7): PER1, ARIH1, SIRT1, UGT1A1, SKOR1, SLC12A2, SFXN1

Column: pnas.2206758120.sd14.xlsx-Dataset_S14-Unnamed_526
Caption: Dataset S014 (XLSX)  Click here for additional data file
Genes (7): CLTB, FEZF2, FBN2, HMGXB3, UGT1A6, ARL1, MYPN

Column: pnas.2206758120.sd14.xlsx-Dataset_S14-Unnamed_527
Caption: Dataset S014 (XLSX)  Click here for additional data file
Genes (6): GPRIN1, UBE2O, ARL10, UGT1A8, SLCO3A1, RUFY2

Column: pnas.2206758120.sd14.xlsx-Dataset_S14-Unnamed_528
Caption: Dataset S014 (XLSX)  Click here for additional data file
Genes (7): EHMT1, DNA2, FNIP1, UGT1A9, PRR7, ARL16, EGR3

Column: pnas.2206758120.sd14.xlsx-Dataset_S14-Unnamed_529
Caption: Dataset S014 (XLSX)  Click here for additional data file
Genes (7): DBN1, UGT1A10, RAPGEF6, NLGN2, ZNF536, TET1, ARL2BP

Column: pnas.2206758120.sd14.xlsx-Dataset_S14-Unnamed_530
Caption: Dataset S014 (XLSX)  Click here for additional data file
Genes (7): ARL3, CCAR1, UGT1A7, LHX5, HSPA4, PDLIM7, ZC3H4

Column: pnas.2206758120.sd14.xlsx-Dataset_S14-Unnamed_531
Caption: Dataset S014 (XLSX)  Click here for additional data file
Genes (6): KIF3A, ARL5A, CANX, SPP2, DDX50, GCK

Column: pnas.2206758120.sd14.xlsx-Dataset_S14-Unnamed_532
Caption: Dataset S014 (XLSX)  Click here for additional data file
Genes (7): ARL5B, ZNF521, AFF4, TRIM24, LRRFIP1, RACK1, HKDC1

Column: pnas.2206758120.sd14.xlsx-Dataset_S14-Unnamed_533
Caption: Dataset S014 (XLSX)  Click here for additional data file
Genes (7): PER2, KCNK9, ARL6IP4, SCAF1, HK1, JADE2, EXOC2

Column: pnas.2206758120.sd14.xlsx-Dataset_S14-Unnamed_534
Caption: Dataset S014 (XLSX)  Click here for additional data file
Genes (7): ANKMY1, WASHC2C, SRCAP, ARL8A, TUBB2A, DDX46, NEUROG3

Column: pnas.2206758120.sd14.xlsx-Dataset_S14-Unnamed_535
Caption: Dataset S014 (XLSX)  Click here for additional data file
Genes (6): PCBP1, ADAMTS14, TUBB2B, ARMC5, TTBK1, CDC23

Column: pnas.2206758120.sd14.xlsx-Dataset_S14-Unnamed_536
Caption: Dataset S014 (XLSX)  Click here for additional data file
Genes (7): DENND4B, PPP1R7, ARMC6, UNC5B, ECI2, NCAN, KDM3B

Column: pnas.2206758120.sd14.xlsx-Dataset_S14-Unnamed_537
Caption: Dataset S014 (XLSX)  Click here for additional data file
Genes (7): MATR3, NRN1, PDCD1, ARNT2, UBE3A, SLC29A3, SPAG9

Column: pnas.2206758120.sd14.xlsx-Dataset_S14-Unnamed_538
Caption: Dataset S014 (XLSX)  Click here for additional data file
Genes (7): SSR1, ARPC4-TTLL3, CDH23, ETF1, FRMPD4, RAD21L1, GRM3

Column: pnas.2206758120.sd14.xlsx-Dataset_S14-Unnamed_539
Caption: Dataset S014 (XLSX)  Click here for additional data file
Genes (7): HNRNPR, SIRPB2, TNKS, ARPC5, PSAP, DSP, NRG2

Column: pnas.2206758120.sd14.xlsx-Dataset_S14-Unnamed_540
Caption: Dataset S014 (XLSX)  Click here for additional data file
Genes (7): ARPP19, ANKHD1-EIF4EBP3, MINK1, DNAAF9, PHACTR1, ECD, NSD3

Column: pnas.2206758120.sd14.xlsx-Dataset_S14-Unnamed_541
Caption: Dataset S014 (XLSX)  Click here for additional data file
Genes (7): CFAP70, ARRDC3, ATP13A1, RANBP9, ATRN, ANKHD1, RPTOR

Column: pnas.2206758120.sd14.xlsx-Dataset_S14-Unnamed_542
Caption: Dataset S014 (XLSX)  Click here for additional data file
Genes (7): CAP2, MAPK8IP3, ARGLU1, ARHGAP26, ADAM33, PPP3CB, ASAP1

Column: pnas.2206758120.sd14.xlsx-Dataset_S14-Unnamed_543
Caption: Dataset S014 (XLSX)  Click here for additional data file
Genes (7): ASAP2, SIN3A, PTPRJ, ALDH5A1, USP54, RBM27, PCSK2

Column: pnas.2206758120.sd14.xlsx-Dataset_S14-Unnamed_544
Caption: Dataset S014 (XLSX)  Click here for additional data file
Genes (7): IRS2, H4C1, ZSWIM8, MGME1, TCERG1, ASB6, MRC2

Column: pnas.2206758120.sd14.xlsx-Dataset_S14-Unnamed_545
Caption: Dataset S014 (XLSX)  Click here for additional data file
Genes (7): DPYSL3, ASB7, SYNGAP1, NDST2, INPP4A, H1-4, ENTPD6

Column: pnas.2206758120.sd14.xlsx-Dataset_S14-Unnamed_546
Caption: Dataset S014 (XLSX)  Click here for additional data file
Genes (7): H2AC8, VCL, ASF1A, JAKMIP2, NINL, PITPNM2, CLIP3

Column: pnas.2206758120.sd14.xlsx-Dataset_S14-Unnamed_547
Caption: Dataset S014 (XLSX)  Click here for additional data file
Genes (7): HNRNPU, GABBR1, CCM2L, KAT6B, ASH1L, FBXO38, IGSF9B

Column: pnas.2206758120.sd14.xlsx-Dataset_S14-Unnamed_548
Caption: Dataset S014 (XLSX)  Click here for additional data file
Genes (7): CAMK2A, CDK19, EFCAB8, MOG, ASPSCR1, CADPS, KCNMA1

Column: pnas.2206758120.sd14.xlsx-Dataset_S14-Unnamed_549
Caption: Dataset S014 (XLSX)  Click here for additional data file
Genes (7): MYH7B, GNL1, ATAD2B, CSNK1A1, ADCY5, TNIK, POLR3A

Column: pnas.2206758120.sd14.xlsx-Dataset_S14-Unnamed_550
Caption: Dataset S014 (XLSX)  Click here for additional data file
Genes (7): CSF1R, SFTPD, CEP250, BRD4, FLOT1, ATAD5, SMARCC2

Column: pnas.2206758120.sd14.xlsx-Dataset_S14-Unnamed_551
Caption: Dataset S014 (XLSX)  Click here for additional data file
Genes (7): PDGFRB, ATP6V1G2, ATE1, RALGAPB, TSPAN14, KCNH2, LMTK1

Column: pnas.2206758120.sd14.xlsx-Dataset_S14-Unnamed_552
Caption: Dataset S014 (XLSX)  Click here for additional data file
Genes (7): NDST1, CSNK2B, MYBL2, PAQR9, ATF1, LRIT1, PHLDB1

Column: pnas.2206758120.sd14.xlsx-Dataset_S14-Unnamed_553
Caption: Dataset S014 (XLSX)  Click here for additional data file
Genes (7): TNIK, MMRN2, DISP2, VARS1, ATF2, RBM22, OSER1

Column: pnas.2206758120.sd14.xlsx-Dataset_S14-Unnamed_554
Caption: Dataset S014 (XLSX)  Click here for additional data file
Genes (7): LARP1, CDH22, ATF6, PTGER3, PLCH2, HSPA1L, GLUD1

Column: pnas.2206758120.sd14.xlsx-Dataset_S14-Unnamed_555
Caption: Dataset S014 (XLSX)  Click here for additional data file
Genes (7): DAPK1, STAU1, GRIA1, HSPA1A, ATF6B, PAPSS2, RBM15B

Column: pnas.2206758120.sd14.xlsx-Dataset_S14-Unnamed_556
Caption: Dataset S014 (XLSX)  Click here for additional data file
Genes (7): RIPOR3, CASKIN1, ATAD1, CYFIP2, HSPA1B, CLEC18A, ATG3

Column: pnas.2206758120.sd14.xlsx-Dataset_S14-Unnamed_557
Caption: Dataset S014 (XLSX)  Click here for additional data file
Genes (7): EHMT2, ADNP, SOX30, ATG4B, NKX2-1, TRO, PTEN

Column: pnas.2206758120.sd14.xlsx-Dataset_S14-Unnamed_558
Caption: Dataset S014 (XLSX)  Click here for additional data file
Genes (7): ANKRD60, WNT8B, NWD1, SKIC2, EBF1, ATG4C, LIPK

Column: pnas.2206758120.sd14.xlsx-Dataset_S14-Unnamed_559
Caption: Dataset S014 (XLSX)  Click here for additional data file
Genes (7): NCOA1, PRRT1, TENM2, SLC4A10, ATL1, TAF4, ANKRD22

Column: pnas.2206758120.sd14.xlsx-Dataset_S14-Unnamed_560
Caption: Dataset S014 (XLSX)  Click here for additional data file
Genes (7): SETD5, AGER, KCNQ2, ACTA2, ATL2, DOCK2, POU3F3

Column: pnas.2206758120.sd14.xlsx-Dataset_S14-Unnamed_561
Caption: Dataset S014 (XLSX)  Click here for additional data file
Genes (7): ATP11B, NSF, HELZ2, VPS52, KIF20B, PTPRG, SLIT3

Column: pnas.2206758120.sd14.xlsx-Dataset_S14-Unnamed_562
Caption: Dataset S014 (XLSX)  Click here for additional data file
Genes (7): TNS3, BTAF1, FBXW11, RPS18, HLA-B, TPTE, ATP1B1

Column: pnas.2206758120.sd14.xlsx-Dataset_S14-Unnamed_563
Caption: Dataset S014 (XLSX)  Click here for additional data file
Genes (7): SYNGAP1, ATP1B3, HSPA13, KIF11, PTCH1, CPEB4, KCNH5

Column: pnas.2206758120.sd14.xlsx-Dataset_S14-Unnamed_564
Caption: Dataset S014 (XLSX)  Click here for additional data file
Genes (7): ATP2A2, CREBRF, CYP26A1, PDS5B, DICER1, LTN1, RPS10

Column: pnas.2206758120.sd14.xlsx-Dataset_S14-Unnamed_565
Caption: Dataset S014 (XLSX)  Click here for additional data file
Genes (7): PACSIN1, MED14, GRIK1, MYOF, ATP5MC2, UNC5A, MYO5A

Column: pnas.2206758120.sd14.xlsx-Dataset_S14-Unnamed_566
Caption: Dataset S014 (XLSX)  Click here for additional data file
Genes (7): NRXN2, RPL10A, ATP5PF, MAGI2, PDE6C, FAF2, URB1

Column: pnas.2206758120.sd14.xlsx-Dataset_S14-Unnamed_567
Caption: Dataset S014 (XLSX)  Click here for additional data file
Genes (7): SLC35G1, MACF1, NSD1, PTPRT, DMAC2L, ITSN1, CPNE5

Column: pnas.2206758120.sd14.xlsx-Dataset_S14-Unnamed_568
Caption: Dataset S014 (XLSX)  Click here for additional data file
Genes (7): RPRD2, PPIL1, ATP6V0E2, MORC3, PPP1R13L, ADAMTS2, PLCE1

Column: pnas.2206758120.sd14.xlsx-Dataset_S14-Unnamed_569
Caption: Dataset S014 (XLSX)  Click here for additional data file
Genes (7): DYRK1A, FLT4, GRIN2A, HELLS, MTCH1, ADAMTS15, ATP6V1G2

Column: pnas.2206758120.sd14.xlsx-Dataset_S14-Unnamed_570
Caption: Dataset S014 (XLSX)  Click here for additional data file
Genes (7): ATP9A, DAAM2, MAML1, BRWD1, PDLIM1, RTN4RL2, BLTP3B

Column: pnas.2206758120.sd14.xlsx-Dataset_S14-Unnamed_571
Caption: Dataset S014 (XLSX)  Click here for additional data file
Genes (7): NCOA2, PPP2R5D, PRLHR, SORBS1, DSCAM, ATP9B, HNRNPH1
